Paper: PMC9889376
Source: Rummagene, which extracts columns of genes from supplementary tables. Genes are given as human symbols even where the study used another organism, and not in the table's order.

Column: 41598_2023_28901_MOESM2_ESM.docx-5-Gene
Caption: eligible patients, to investigate possible selection bias. No significant differences were found (Supplementary Table **S1**)  Supplementary Tables
Genes (30): MTMR2 DCXR UBE2E2 IFNAR2 MKI67 GGCT TCF7L2 MAP7D3 LZTFL1 PRC1 CDCA7L SLC25A17 LRP6 CDK19 SLC39A14 GDI2 COL17A1 MYC BCAT2 NPTX2 TMA16 BOD1L1 LGALS7B TNS4 TP63 ENY2 ADAMTS16 WDR37 TUBA1B ART3
